Paper: PMC1952536
Gene lists read by software from the paper's tables and supplementary files (Rummagene). Names were converted to human gene symbols, whatever the organism studied; row order is not kept.

Column: 20041419.nxml--Gene
Caption: IL-7, and SCF were quantified relative to GAPDH message at various times after immunization (**Table I**)  RT-PCR primers and relative message levels for lymphoid and myeloid growth factors in the BM of naive miceHPRTGAPDHBAFFSCFCXCL12IL-1βIL-7CXCL2IL-3GM-CSF
Genes (8): CXCL12, CXCL2, GAPDH, HPRT1, IL3, IL7, KITLG, TNFSF13B
